Gene lists read by software from the paper's tables and supplementary files (Rummagene). Names were converted to human gene symbols, whatever the organism studied; row order is not kept.

Genes (22): CCL18 CD1E CD207 CD209 CD69 CEBPD CXCL10 CXCL11 CXCL9 IFNA1 IFNB1 IL17A IL17F IL19 IL1B IL22 JAK2 MMP9 MX1 OASL SERPINB3 STAT1
Column: v1.xml-Table_2-ID

Paper: PMC4720589
